Source: Rummagene, which extracts columns of genes from supplementary tables. Genes are given as human symbols even where the study used another organism, and not in the table's order.

Genes (10): C4A, C12orf57, C2, C9, C7, SUPT20H, C5, C6, C3, PLAC8
Column: cgj-26-227.nxml--Unnamed_0
Caption: and constructs. The citations mentioned in this section (C1 to C16) are reported in **Table 2**  List of citations mentioned in the textC1C2C3C4C5C6C7C8C9C10C11C12C13C14C15C16

Paper: PMC10198677
